Source: Rummagene, which extracts columns of genes from supplementary tables. Genes are given as human symbols even where the study used another organism, and not in the table's order.

Genes (33): AMBRA1, ATG12, ATG13, ATG14, ATG16L1, ATG2A, ATG3, ATG4D, ATG9A, BCL2, BCL2L1, BECN1, BNIP3, BNIP3L, CLN3, EXOC8, GOPC, HMGB1, NBR1, PIK3C3, PIK3R4, PINK1, RB1CC1, RUBCN, SMURF1, SNX18, SQSTM1, TMEM74, ULK1, ULK2, UVRAG, VMP1, WIPI1
Column: v1.xml-Table_I-Protein

Genes (19): AMBRA1, ATG12, ATG13, ATG14, ATG16L1, ATG2A, ATG3, ATG4D, ATG9A, BECN1, PIK3C3, PIK3R4, RB1CC1, SNX18, ULK1, ULK2, UVRAG, VMP1, WIPI1
Column: v1.xml-Table_II-Protein

Paper: PMC3949125
